Paper: PMC7366455 (part 2 of 2)
Source: Rummagene, which extracts columns of genes from supplementary tables. Genes are given as human symbols even where the study used another organism, and not in the table's order.

Column: 12983_2020_366_MOESM9_ESM.xlsx-Table_S9-Table_S9_Details_of_DEGs_included_in_PPI_network_of_module_TP-M9_associated_with_Torpor
Genes (19): CSF1 ACHE FETUB HPX AHSG FGB CPS1 FGA ALB HSPB1 FKBP4 A2M HSPA1A HP ITIH3 TF CST3 ALDH18A1 F13B

Column: 12983_2020_366_MOESM9_ESM.xlsx-Table_S9-Unnamed_1
Genes (18): F13B FKBP4 AHSG ITIH3 ALB TF CSF1 CPS1 FETUB HSPB1 CST3 HP ACHE FGB ALDH18A1 FGA A2M HPX

Column: 12983_2020_366_MOESM9_ESM.xlsx-Table_S10-Unnamed_1
Genes (66): TEX264 HNRNPH3 HSPE1 LY6G6C FFAR2 SMARCA5 ANXA1 SSTR2 SNRPC HSPA8 RXFP4 RUVBL2 AGR2 VGF PTGES3 TFF3 DNAJC28 FTH1 ID2 CCK PLIN2 GALNT5 KNG1 MYC RMI1 CDC37L1 KTN1 BGN MSLN PROM1 CSTF2T CLPB IGFBP2 WDR25 GOLM1 TAF1D RXFP3 RNPC3 POSTN CPE CBX4 H2BC14 DNAJB2 PPIL6 GPR17 CCN4 H2AC18 APOA1 CFAP97 GPC1 HIKESHI DRD2 ERCC1 EDN1 PMS1 UCHL5 DGAT2 IGFBP7 CHGA H1-3 CDC23 IGF2 MUC1 CCN1 CCL21 PMPCB

Column: 12983_2020_366_MOESM9_ESM.xlsx-Table_S10-Unnamed_2
Genes (63): IGFBP2 CCL21 CCK H1-3 GPR17 HNRNPH3 GALNT5 FTH1 RXFP3 TEX264 RUVBL2 SMARCA5 CFAP97 MYC BGN TFF3 APOA1 KNG1 EDN1 IGF2 MSLN DNAJB2 ANXA1 CCN1 ERCC1 SSTR2 PTGES3 CLPB HSPE1 CCN4 DRD2 ID2 CHGA PPIL6 VGF GOLM1 TAF1D UCHL5 PROM1 CDC37L1 PLIN2 CPE PMPCB DGAT2 IGFBP7 PMS1 DNAJC28 GPC1 HIKESHI CSTF2T RMI1 KTN1 CBX4 POSTN CDC23 AGR2 SNRPC RXFP4 HSPA8 WDR25 RNPC3 LY6G6C MUC1

Column: 12983_2020_366_MOESM9_ESM.xlsx-Table_S11-Table_S11_Details_of_DEGs_included_in_PPI_network_of_module_AS-M1_associated_with_Arousal
Genes (41): CDC20 CCNF CS CCNB2 E2F2 KNL1 UBE2C KIT PMAIP1 TOP2A PKMYT1 CENPM CDCA2 KIF11 BUB1B CDT1 AURKB RPIA NUSAP1 RRM2 MYBL2 CHDH CDCA3 CKAP2 BIRC5 ZBTB16 EFNA2 KIF4A SLC25A24 SLC25A5 TSPAN12 KIF19 CCNE2 SHCBP1 SLC25A4 NFKBIA CYCS CCNB1 CKS1B SEMA3C CENPA

Column: 12983_2020_366_MOESM9_ESM.xlsx-Table_S11-Unnamed_1
Genes (40): CCNE2 BUB1B RRM2 TOP2A SLC25A24 KIF11 BIRC5 RPIA CDT1 AURKB UBE2C SHCBP1 KIT SLC25A5 SLC25A4 CHDH CDCA3 PKMYT1 CDCA2 E2F2 SEMA3C TSPAN12 NUSAP1 CENPM CCNB2 CCNF EFNA2 CS CKS1B CCNB1 CDC20 ZBTB16 MYBL2 PMAIP1 CENPA CKAP2 CYCS KNL1 KIF4A NFKBIA

Column: 12983_2020_366_MOESM8_ESM.xlsx-Torpor_vs_Summer_Active-DEGs
Caption: Additional file 8: Table S4. Details of DEGs identified in each pairwise comparison of four physiological states using DESeq2
Genes (975): KIF4A ZNF19 PGPEP1 DHTKD1 ATP7B SPN ZNF711 UBE2C CCK RHPN2 IFI27L2 SLC46A1 CYP2C18 ZMAT1 HLA-DOB ENPP3 RAB19 TXNIP NFKBID ALOX12 RAB17 CHID1 GDF9 SENP8 MUC1 SYT3 CAPG EFCAB11 ALOXE3 LIF SLC9A2 ABHD2 LITAF USP21 ARSD RNF186 FABP2 PARPBP AKAP5 ATP6V1C2 IL2RG SLC39A8 SULT1E1 TMIGD1 UBN2 ZNF740 B3GNT3 CYP4F11 GPR107 ALOX15 CMBL ASCL3 ARG2 SLC13A1 AQP10 ARHGAP25 KCNJ11 BICC1 FCHO1 BMP5 PCOLCE EVL ORC1 BST1 DELE1 GKN2 SNTA1 CIPC TMEM80 PIK3C2G RFT1 BEX3 SMPD2 FCRLB RASAL3 PARP14 ZBTB9 ENOPH1 TMEM229B MUC2 ADHFE1 KRT16 FNDC5 DUSP6 DMPK BATF WRAP73 KLHL31 MALRD1 DUT XPNPEP2 SULT1C4 ARV1 TEF TIMELESS LRPAP1 ANXA3 SLC5A4 LEP ELOVL5 POLR2K PMM1 BMP6 MRPL49 CTU2 GIP ENTPD2 SNAI1 AP3S2 LRG1 CEACAM6 PKMYT1 GPR171 SGK2 ADGRG5 FNBP1 MAP4K5 SLC12A7 KLRK1 ZNF287 ELFN1 GJB1 NIBAN2 CTSW ZNF343 FAM222A CAPN8 KCNK5 ZNF774 SPATA22 GGT1 MKRN2 GDF5 MOGAT2 SEC16B NFATC3 DLL4 IGF2BP3 SLC23A2 GIMAP5 BATF2 CCNP ACLY PDK1 ANLN FDX1 ADGB MAMLD1 DRD2 SBSPON CD40LG CEBPZOS SLC22A5 RPH3AL CD5 NUDT12 FAM50B NAF1 MAJIN PNPLA4 PLK2 LRAT ZNF585A ZC3H12A ORM2 SPAG4 ALAS2 DGKA IL33R KIF21B KIF24 F2 CMYA5 ALG3 TSC22D3 CCNB3 SLC35A1 ALPI H2BC9 ZNF432 DACT3 ZNF597 MSMP MGAM2 PLIN1 CLCA4 ACSS2 SMTNL2 DACH1 PNLIPRP2 FBXW10B ZBP1 SEC14L2 ADGRF1 OAF OSCAR CHRDL1 CCDC157 CYP4X1 CCDC14 UBA7 KNG1 VGLL2 PLXNA2 MATN2 UCHL5 SERPINE1 CCDC191 GIMAP7 DSCAML1 ZNF709 LST1 SACK1C TRIM45 LMTK3 FOXL1 DEFA1 HLA-DRB1 BRF2 BCAN FOXF2 MEP1B HPN GPA33 TMEM158 CCNE2 RMI2 PIK3AP1 FCMR CCNG2 OXCT2 IL21R UCP3 NOSTRIN APOF PIF1 METTL3 SLC39A5 GRAMD1A FGA CCDC3 MAX SLC5A10 CYCS ARRDC4 ADIPOR2 TPBGL CIAO2A SEMA4A LRIF1 RHOV CALB1 BAD SLC25A34 CA9 HMGCS2 GRB7 MASP1 BIRC3 NCF4 PCDHGA3 PIK3CD ATOH8 CD200 HLA-G BUB1B TMEM65 DNAH3 SLC6A18 POLR3E MC3R RPL22L1 TESPA1 AIMP2 MST1 SLC35G1 ZNF81 ZNF704 APOA1 FOSL1 DHFR CORO1A CCNF ID2 PARS2 GPD1 CCDC73 CFTR GUF1 LAMB3 KLHDC9 RGS18 NGEF COL16A1 CNMD G2E3 KIF14 ABCC12 JAG1 SHD PAQR9 GOLT1A CCDC125 GDPD2 CD6 ACOT4 RXFP4 ZCWPW2 ZNF274 RMI1 PKDREJ GSTM4 CPE LYPLA1 MAP3K21 LRFN4 WNT9B KCNRG RBM19 HOXD1 GPR132 TOX3 CEACAM18 CCNB1 CTRB1 ID1 GPRIN3 GPR55 CAPN2 CLDN23 ACOT11 RASGEF1B SLC16A7 HSPB1 NFKBIA MT-ND4 PDE6A RNASE6 AURKB CKAP2 ZSCAN32 ADRB2 NIPSNAP1 SMC1B TEX264 PMPCB KCTD18 NPC1L1 ARC CX3CL1 POC5 LAP3 UPP1 CCN4 RHOBTB1 OBSCN SLC35H1 SORD PTH2R MORN1 ORM1 ACE2 DDIT3 PRSS56 NT5E CSRP2 MT-CO3 CCDC90B CSF3 RTN2 KCNG3 SULT2A1 RBP2 RUVBL2 L1TD1 FGR ITGA6 CEP78 GATM PPDPF ALKBH1 PIDD1 APCDD1 C1QTNF3 RAB27B CLEC2D ARHGAP4 MCM2 ATP2C2 GZMM CNTNAP4 PTGDR2 CLDN12 ABCD1 MKI67 TPRN INSIG1 H2BC21 TP53INP1 PSTPIP1 HSPE1 IMMP2L EMP1 AQP7 EDN2 MTFP1 PLAGL2 GZMB PMS1 GZMA AHNAK2 KCTD21 YOD1 TPM2 MCCD1 MT-ND4L CCL21 PLOD2 HLA-DMA NFATC4 RBAK CEBPD AGR2 RARS2 PKHD1L1 STEAP4 ACCS SHLD3 GXYLT1 C2CD4B GALNT5 FAM78A GMNN SMIM24 CHST3 SEMA4C PABPC1L NEIL2 MGAT4A HBB HIKESHI TM4SF5 SLC37A2 NRIP3 WDR25 TTLL10 LRRC31 LYZ DIPK1A KLHL6 TCEANC CYP1A2 APIP CD33 NEURL3 GPR18 SLC39A10 PHOSPHO1 MAPK13 FSTL4 PIM2 CCDC180 ZNF502 CDCA3 SPMAP2L AQP3 EDN1 COL11A1 BCL6B RUBCNL GRAP CCL17 PPP6R2 C4A EVI2B MAP4K1 B4GALT1 GIMAP6 LPGAT1 CACNA1S NDST1 RANBP17 COA6 STOX1 HHIP ETV4 CDCA8 ZNF283 MAPKBP1 MCM8 IL32 TPM4 OTOP3 IGF2 SERTAD3 PUS10 R3HDML RAC2 CDT1 NLRC5 VENTX CYP11A1 OSGIN1 THYN1 CFI ISG15 SLC34A3 CHDH EPOP LRFN3 SIAE ESRP1 A1CF MFGE8 SERTM1 KLF12 CD5L NEDD4 CNDP1 CD96 RXFP3 CHRND WDFY4 CLK1 CBLN3 PLPP6 FOXN1 CA3 CXCR4 MORN2 PI16 C2CD2L RGS19 LIPT2 FOXC1 HLA-DMB CRIP1 GSTT2B SH2D7 CAMLG SHISA4 THEM4 TMPRSS6 TCN1 GRIK2 ANKRD2 DRAM1 AMY2A CIITA MFAP3 RUNDC3B DPPA2 NFIB PLIN5 RFLNA CEP290 ALAS1 LPIN2 FTH1 IFNAR2 MYBL2 ATPSCKMT MFSD2A LMBR1L ABHD1 ADA2 GARIN1B DRC3 RASGRP2 CYS1 KRTAP29-1 DDX24 MESP1 MME DPT HLA-DQB1 PPP1R14A GAL3ST1 WDR31 CCL16 CHIT1 SPSB4 HSPB7 DLEC1 RTP3 IGFBP6 TSPY1 MPST PTGES3 MASP2 SP4 RSPH6A REG3G HOXC4 SIAH2 ANO2 IL18BP HSD11B2 CIDEA FETUB CES1 CLDND2 SACK1E PRR33 HABP2 CD164L2 HIP1 AQP6 SOCS1 LFNG CASP2 CLIC3 PLA2G2D BBOX1 TENT5B TYW5 ARG1 POU2AF1 TAF1B GADD45G FMOD UPB1 NOL7 H2AX BAMBI CKMT1A NUSAP1 NR0B2 SLC18A1 MT-CYB FNIP2 SLC25A22 FAM221A WDR3 CASP14 MYBL1 INPP5J TNS4 C4BPA AK7 ADRB1 LAT2 DYRK1B ABCA9 DNPEP CCDC166 FIBCD1 NGDN LTB GPR143 CFAP70 MBOAT2 S1PR4 NANOS3 SLAMF1 SAMD15 MPL SLCO2A1 CX3CR1 METRN LY75 ASL SLC36A4 MECOM VWCE PNKD POSTN GBP1 MAP2K2 ACOT2 SLC67A2 NREP MT-ATP6 SPICE1 ZBTB16 BARD1 B3GNT7 DTWD1 ACSBG1 FABP5 SLC25A5 RASGRP3 IRF1 RHOF GSTO2 GIMAP8 DOCK2 IL20RB GNLY LDB3 CEP295NL MPC1L LRRC39 SLC17A4 FAXDC2 SLC25A42 NHERF4 IGFBP7 MTHFD2 FOXD3 ARSA CPT1B PM20D1 PI4K2A SDK2 BHLHA15 ACE NIF3L1 INPP5B SH3BP1 COL6A6 ADAMDEC1 CBR4 JAK3 SLC22A7 LPCAT4 PAX8 SERPINF2 ARL14 KDELR3 FRMD5 NEK2 C10orf143 SIRT4 ZFTA WNT11 FOS CYP4F2 VMAC PRF1 TRARG1 SLC4A4 C9 SLC19A3 KCNJ16 NT5DC2 ZPBP TMEM120A CALR3 MYCL ALPK3 DRP2 NPAS4 SLC22A13 NAA20 GLTP ADGRD1 CALHM2 GPR162 DUSP2 OSBPL1A CXCR6 TNFSF9 PCTP ERCC1 CHAF1B MANSC1 SLFN11 TAF1D YPEL4 UGT2A3 DIO1 LRRC56 TARS3 MT-ND3 PTGFR GIMAP1 E2F2 CDC20 SIRT7 EFNA2 DPYD MSLN EPHX2 IER2 MOGAT1 UBE2L6 PLEKHD1 MAP10 JPT2 PAPLN TMEM145 SMIM19 ACTN2 LCP2 MELTF PTGR1 SMPDL3A SH3BP2 NCKAP1L TMEM184B CYP1A1 SLC16A13 SRPX2 TMED8 FDX2 SIGLEC14 KIF18B PIM3 ZNF280B RNF122 DIO2 FAM180B SUSD2 USP13 IL27RA SNRPC SHCBP1 CLDN2 CTPS1 FAM135A DGKD ID3 ACP5 EHD1 IL10RA CYB5R5 PCDHGB6 ZMYM6 IRF8 PRG4 GGACT BNC1 VGF FBXO45 SPIN2A TTYH2 TOP2A DNAJC28 ADAMTSL5 TRPM6 TNFAIP3 ITGAD XYLB EBAG9 SLC35E2B TIMM8B MLXIPL C3 LY86 SLC23A1 KRT83 GPC1 SERTAD2 COL9A2 NQO1 PROM1 CYP2U1 TFF3 PPOX MMD PARVG SLC26A1 ARHGEF38 PCDH18 DRAXIN CEP162 AGMO MXD3 ECT2 AMBP UPK1B GNA15 CENPM IRAK2 ETV2 CXCL14 IER5L H1-3 NCAPG ZNF552 KLHDC1 ADRA2A HCST MYPOP ORAI3 CD3D APOL6 ALG6 WNT2B PTPRCAP RRM2 FAM180A BBS5 PLXNB1 DNAH12 G6PC1 MEA1 KNL1 ENTPD8 MYZAP RBM24 ANGPTL3 MTTP HSPA8 CILP NIPSNAP3A CTSL FRRS1 TMEM209 PNCK SLC2A5 TNFRSF8 HNRNPH3 SLC1A1 JPH1 MT-CO2 CCN1 CCR1 NME4 TUBG2 GPR17 RNFT1 ALG5 CDC23 PYDC1 CD7 ZBTB37 COL15A1 CD37 ZNF135 COL14A1 MARCO CIART TPD52L2 HRG CA14 ZBTB32 CD180 WT1 TNR NAV2 KRT80 NCR3 MGP NID2 ATOH1 SRGAP1 AGBL2 EBF4 ADAM7 CLPB SPECC1L SFN NFKBIZ RNPC3 UHRF1 MUC5B CABYR CERS6 SLC27A4 XKR6 ST8SIA4 URAD RIN1 IL12RB1 LRRC75B HILPDA NKG7 TMEM61 ABI3 SSTR2 PLA2G4F NAIP TTLL6 ZNF782 PSAT1 BIRC5 LYRM2 NAALADL1 CSTF2T STK31 WASHC3 OSBPL6 CCDC63

Column: 12983_2020_366_MOESM8_ESM.xlsx-Arousal_vs_Summer_Active-DEGs
Caption: Additional file 8: Table S4. Details of DEGs identified in each pairwise comparison of four physiological states using DESeq2
Genes (764): CD40 MT-ATP6 PPP1R3C SLC9A2 FGR ABCC5 ZNFX1 CD79A HIC2 SIAE MYH2 HPSE MYOM3 ANKRD2 PTGDR2 APIP ZNF740 TESPA1 LY75 ASCC1 FMO4 ACVR1B NIPAL1 REP15 PAQR9 SLC22A5 ZNF608 SLC39A5 EEIG2 PCK1 CCKAR OSBPL1A S1PR4 NAIF1 ACTA2 CXCL10 MYC TIGD7 CIART AGMO ATP8B1 C1QTNF6 AK6 R3HDML PANX1 STEAP4 IL6R MYOZ1 LBP NAPSA RGS14 CA9 PLSCR3 GOLT1A NHERF4 PRSS56 GBP5 ACHE RFC2 MATK APPL1 BMP1 VAMP5 DYNLT3 CPS1 CFAP97 IGSF23 CSMD1 SBSPON ALPI MALRD1 ZMYND15 TMEM184B SUN1 FGF19 PIK3CD EPHA2 SPAG4 ICAM2 MAPK13 IRF4 UBD C1QTNF4 ZNF385A IL21R BCAN ALOX15 CERS4 ZDHHC21 LRG1 IFI6 ADGB RNF186 SLC35G1 TNFAIP2 CHGA DNTTIP2 SMARCA5 PPP1R14A KIF21B ACCS CEP295NL DIO1 FGD6 P4HB NFU1 CCNB2 DLL4 CYP4F2 VNN2 GNLY NLRC5 ITGB2 CDC37L1 KRT83 CASP1 TMIGD1 RHOBTB1 HOXC8 UCHL5 LIPA CSTA CYP27A1 OSBPL3 AHDC1 TIPE3 PCOLCE HLA-DQA2 TMEM145 PHLDA1 BTC CHRND FKBP3 AGR3 IFI27L2 ABCD1 C4A CFTR ADGRB2 PSMB8 PLEKHN1 CD34 COL14A1 FAXDC2 IKBKE IRAG2 EXOC6 CCDC125 EFNB1 UGT2A2 RGS19 COA8 GPA33 ARHGEF38 MUC4 IL2RG IL27 MAP4K1 REG3G GLA GAPT HIC1 SDR39U1 PLA2G7 SHROOM1 AQP10 FCGR2B TET2 IL13RA2 VAV2 FCHO1 EBF4 ID1 LPAR3 SLC5A12 TM4SF5 AZIN2 LIMD2 CSF1 DOK3 SMIM14 SNX21 FDX1 NUDT7 CCDC63 CYP1A2 NAALADL1 CFI MGP ADSS2 SPRED3 KCNK10 RALGDS TPM4 MYPOP CHIT1 ALOX12 UGT2A3 SEMA5A MOGAT2 GATA4 SFN HELZ2 PCSK7 NEB REG4 SLC16A5 BRIX1 HPX TMEM140 UNC13D MTHFS C1QTNF12 SLC25A22 TP53I13 CAMKK1 ERAP1 JPH4 HLA-A EXOC3L4 CDR2 STOML1 BATF2 PI4K2A IFFO2 LRRC75B PDX1 POLR3E PIK3R6 ADAP2 IFIT1 NPHP3 RTN2 CLTRN PMS1 MTTP DACT1 MFAP3 TMEM252 UBE2V2 SLC28A1 CARMIL2 CX3CL1 BOK ISG20 RIMKLB CAPN8 ENOPH1 ANXA3 SERPINA1 EXOC3L2 SIGLEC14 HLA-DQB1 ZAP70 IL4R PTGES3 TAP1 MUC5B HLA-DMB ANKRD9 RHOV FRAT1 AQP3 UBA7 ADSS1 CREB3L2 ADGRF1 SVEP1 SLC19A3 NEIL2 NEURL3 IL17RC GPR107 CPLANE2 CASP14 PSMB9 TMEM11 FGD2 ISG15 RBM20 SLAMF6 MXD1 S100A14 AHCYL2 KLF5 LYVE1 TNNC2 PRR33 P2RY2 HOXC6 C2CD4B RAP2A HLA-DRB1 OBSCN TRAF2 RPL36AL ABCC2 LAT IFI44 THEMIS2 NFKBIZ CTSS FSCN1 DAPK2 MOGAT1 CTPS1 NQO1 S100G TSPAN12 VKORC1L1 DNAJC17 SREBF1 FCHSD1 SERPINE1 SLC25A48 ATOSA AFG2B HLA-G GRB7 KCTD6 CIITA FBXO45 ALAD MAFF B2M ENTPD8 ABCC12 IDH3B ARPC1B VAV1 CCL21 FOSB ACE EDN2 TAF1D SORD DYRK1B LRIF1 ENDOU POSTN GPR17 SLC23A1 GLTPD2 CBLN3 HAPLN4 NKX1-2 LPCAT3 SPP1 PM20D1 RASGRP2 NUFIP1 PDE7A TOX3 ELOVL5 ABHD1 MCCD1 SHLD3 L1TD1 GNA15 CLDN15 MYBL1 RSPH6A C10orf143 CYP11A1 NIPSNAP1 KTN1 SEC22C HLA-B CES1 CST3 XRCC5 ZNRF2 TFRC SLC1A1 AMN SLC35E4 SPRN SSH2 ARID3A FZD7 PLOD2 SEMA4A FOXC1 RIN1 TRIP11 MAP3K5 DUSP8 DPT SH3BP1 ARSA AOC1 WNT2B SIDT2 TFCP2L1 ENPP3 ATP7B TMEM120A PLA2G12B FMO2 PLXDC1 TXNIP TYW5 ZBTB32 COL9A2 RARRES2 CARD11 MT-CYB TF PRG4 SNED1 UGDH NGDN CENPA ASAH2 KCNAB2 APCDD1 SMIM24 NDUFA3 SERTAD1 SAPCD2 MX1 GDPD2 SPMAP2L HVCN1 NRTN FOSL1 YIPF1 IFI44L SETD7 ARHGAP4 AIMP2 AP1M2 SEC14L2 C3orf85 RELT CLDN2 CYP1B1 SLC30A10 TAP2 MECOM CLPB CPXM2 PIK3R5 RUBCNL LPIN2 URAD SLC27A4 PPP4R2 ABHD17B GBP1 MCM4 FHOD1 TRIM25 CYP4F11 PIEZO2 AFAP1L1 GATA5 ELP5 SYT8 CD53 MASP2 CCL16 TNNT3 MBOAT7 C4BPA MST1 OLFM4 CD180 RNF125 RASA4B SAMD12 KRR1 TMEM229B UBE2L6 SYK CD74 RASL12 HLA-DOB SYCP3 SLC5A5 TST SUCLG2 ZDHHC23 ABRACL WT1 OTC PNLIPRP2 SPSB4 MME FAM3D SLC23A2 RPIA SSR4 PDLIM1 HBB BCL6B SBNO2 ARL14 PPP1R13L MYRF SH2D7 PYGL AK7 ALS2CL FMNL3 APOL6 IL17RE ESF1 DDIT3 F13B SOX6 IRF8 FLRT1 MYO1G GRAP NSUN6 FAM184B CCNI2 SEC16B PLXNA2 PPOX CUEDC2 PTPRH CERS6 CEACAM6 ST14 ABCG8 TMEM65 SSB C3 SLC5A4 NFE2L3 EHF B3GNT3 NPC1L1 IL32 F11R CEACAM18 LY86 TAF13 CKAP2L ACTN3 FAIM ITIH5 KMT5C SLC12A2 SPATA22 KATNIP SPIB GUF1 MYH1 SLC39A4 PRXL2A REC8 STARD3 MELTF MAFG ZNF274 NAF1 DAPK1 WNT9B SLC16A13 SLC22A13 MFGE8 PDZK1IP1 BAMBI GMNN PAX5 ORMDL3 COBLL1 NEK1 YOD1 CNMD KCNE3 TMT1A GPATCH3 FGD3 ANGPT1 NDST1 CYP2C18 PHOSPHO1 MLN SLC22A7 TM6SF2 CDCA2 COCH SLC2A10 CASP10 CCDC91 NABP1 ALB IFNAR2 AP3S2 TRANK1 COL16A1 HOXB9 EMG1 LAD1 NTN4 BCL3 VMAC SLC46A3 PLA2G4F UBALD2 RRS1 GUCA2A CD83 ITGAD CASQ1 CLEC2D AHNAK2 NOL7 CGREF1 ACLY MT-CO3 CX3CR1 ZC3H12A CDC14A ARHGAP30 MYOT ACSL5 FAM151A SDC4 PPP1R16A CD37 HOXA9 NR0B2 SHPK SH3BP2 USP18 TMEM106C KCNF1 CCNA2 GC CLCA4 XPNPEP2 DIO2 ACAD11 TNFRSF8 HES4 GRAMD1A RELN LGR4 MFSD2A SLC66A3 FOXF2 ERN2 CREM GLTP GGH PDCD4 ABCG5 CCNP CYP2S1 FRMD5 PPIC ZBP1 PBK RSAD2 CHPF2 DDIT4 TIPE2 ING3 CLDN8 VWCE RAB30 RBP2 PLA2G2D CD7 HSPH1 NME6 TMC7 GAL3ST1 CCDC88B MYBPC1 ALDH18A1 ST6GALNAC1 HPGD FAM114A2 FAM107B SLC40A1 ADAMTSL5 KRT7 FMOD LMBR1L XKR9 TCN1 HOPX ADCY7 OTUD3 PCYT2 HLA-DMA LRRC61 CSF3 LAP3 ADIPOR2 PCDH8 CD36 AADAC SCNN1A LMTK1 KDELR3 PDE6G SIGLEC1 CKM KHNYN HNF1B B4GALNT4 NFIB HSPA12A RASSF2 PARVG TRIM38 FOXS1 ITSN2 NFATC3 CITED4 GJB3 PGAM2 ALPK3 KLHL41 SLC34A3 NT5E CIPC DRC1 DDX24 IGF2BP3 HLA-C SLC13A1 PDK1 GCHFR MSMP NFKB2 PCDHGB5 IL18BP KLF15 SAMD9L MYCBPAP SPOCD1 PARP14 MT-ND4L BBIP1 SLC35H1 DENND11 CPO APOH JAK3 GSTT2B MED4 FCAMR MLXIPL ABHD6 TMEM106A F3 DHRS9 FABP2 PCNP TMEM253 MTMR11 BCO1 SLC66A1 RFX5 MANSC1 IER3

Column: 12983_2020_366_MOESM8_ESM.xlsx-Winter_Active_vs_Summer_Active-DEGs
Caption: Additional file 8: Table S4. Details of DEGs identified in each pairwise comparison of four physiological states using DESeq2
Genes (202): SLC35H1 FAXDC2 TMEM120A SLC27A4 DDX24 TLDC2 FAM3D OSBPL3 OGFR MATK TET2 NT5E MOGAT1 SCNN1A UBD GATA5 HLA-DQB1 UBA7 DGAT1 HLA-A AQP10 HLA-G BATF2 TNFRSF12A APOL6 OSBPL1A MTUS1 NECTIN2 ATOH1 SLC23A2 USP21 GOLT1A PPP6R2 MYO5C CBLC TM4SF5 CYP2S1 SEC16B RAB30 STARD3 NLRC5 PPP1R16A HERC4 PFKFB4 PPOX PSME2 EMG1 SH3GL1 STXBP3 PRXL2B PKMYT1 REP15 PLXNA1 GBP1 SLC22A13 IL13RA2 TICAM1 B4GALT3 GLTP CREB3L2 TRAF4 TAP2 PRXL2A NR2F6 ALAS1 BAK1 HLA-DRB1 IKBKE CDR2 FER1L6 THEM4 RBP2 STYK1 ISG20 C4A KIF21B HMGCS2 C3 FDX1 ENPEP IL17RC LRRC61 TAP1 PIK3AP1 OTOP3 NDST1 ELF4 SMPDL3A MUC2 SYK PNLIPRP2 ARID3A GNA15 MTTP SULT2B1 CIPC NUCB1 PSMB9 CGREF1 RRAGD GGH CLDN23 SURF4 CHGA DIO2 TNFRSF14 ARSA HLA-B COL1A2 LPCAT3 IL2RG MAP2K3 MPST LIPA SMPD2 BAIAP2L2 GPA33 PI4K2A DGKQ CYP2U1 HLA-DMB MAP2K2 ATOX1 CD36 SH3BP1 PTPRH SLC52A2 SEC22C UGT1A3 KHK CIITA MFAP3 TPM4 REG3G P4HB ACE SIDT2 TMC4 CSRNP1 GATA4 ASL PHLDB3 ANKRD2 ACSL5 SYNPO CARD10 PLA2G15 MYPOP TMT1A SOAT2 EFNA2 MFSD2A SFN SACK1H SLC36A4 PHOSPHO1 ABCD1 MTA1 SIRT7 CEACAM6 CX3CL1 CES1 TMEM184B ANXA3 IL4R TXNIP NFU1 PIK3R5 HBB HLA-DQA2 TMEM176B CSNK1E CSTA XPNPEP2 EPHA2 DNPEP ALDOB ENTPD8 CD7 CTSZ ZBTB22 RORC NPC1L1 LAP3 YOD1 IFNAR2 ACLY RPIA MYRF SLC22A7 CITED4 CST3 SLC13A1 NTN4 PDCD4 UBE2L6 SLC39A10 IRF4 KARS1 ITGA3 LRRC37A2 ENPP3

Column: 12983_2020_366_MOESM8_ESM.xlsx-Arousal_vs_Torpor-DEGs
Caption: Additional file 8: Table S4. Details of DEGs identified in each pairwise comparison of four physiological states using DESeq2
Genes (430): COA8 CMYA5 KIF4A NFKBIA CENPI SERTAD2 CHAF1B KIF11 UNC5B MXRA5 COL11A2 AQP3 CCNB2 AGMAT APOC3 ATG16L2 NPAS2 ABCA9 CDCA8 SUN1 TMEM61 REG3G HELLS IDH3B CKAP2 CA9 SLC5A4 CCL25 HIC2 DPYD MYOZ1 MYL11 TMT1A FAM180A HES4 ECT2 SULT1B1 ATPSCKMT MISP3 MAP3K21 CCKAR NIPSNAP3A TNNI2 CYP2E1 SHTN1 ACTN2 DHCR24 TSEN34 CPXM2 GIMAP8 HERC3 SNCB UCP3 CKS1B CCN4 MYB TIGD6 AMBP GH1 PIM3 TRPV3 CLDN8 SLFN11 PAH SEZ6 ZBTB16 CYP8B1 FOXS1 HPX AURKB ANKDD1B DGAT2 SLC36A2 HRG MYOT TMEM79 CSMD1 SCNN1G HSD11B2 ANGPTL3 SHROOM1 CASQ1 ALOX12 FKBP5 DRC3 IGDCC3 SIRT6 EDA HPGD TRARG1 PNPLA1 CCNF MXD3 COCH SLC25A42 DHRS3 KCNK17 MMD CTSL MEIOB MGAM2 KLK1 CD79A FDXACB1 TOP2A FHOD1 COL6A6 ARRDC4 FOXM1 PIK3AP1 H2BC21 GPRC5C CPED1 CDCA3 CENPF RASL12 CLDN23 PEX11G S100A4 RBM11 GPR171 THEMIS2 REC8 ACTN3 GPR143 ANGPTL6 COL4A3 C4BPA SLC25A24 ADAMDEC1 MYOM1 TFCP2L1 CD79B HSPB1 TLR1 CCDC157 GATM FOSB ITIH2 CKM UBALD2 FAM50B BANK1 PRRT4 BAALC PTGS2 ISX HP GPR45 KCNG3 DHX58 MKI67 GJB1 ADAM7 TAT TNFRSF11A KLF15 LRRC3C FAM89B CCDC3 NAB2 OTOP3 GGT1 PCYT2 ESM1 RAB20 FGG IKBKE IER5L OLFM4 LYPD3 POLR2C SRPX2 XRCC5 A2M NES CKAP2L LYZ OASL S100G DAPK1 CCDC51 AKAP7 GPR83 CHRM1 TMEM216 ORM2 MESP1 ENO3 IL12RB2 ZNF343 EPB41L4A DLGAP5 PLIN1 CDC14A CYP1B1 TRAF3 CLIP2 FNDC5 CR2 CCNB1 ERCC1 EIF4EBP3 KLHL31 TMEM252 DRC1 IP6K2 ENDOU CENPK UBE2C BRF2 PRIMPOL MYH2 SLX4 IRF5 SCGB1C1 BMX INSC PRSS8 ALOX5 SPECC1L AMY2A SETD4 SLC25A5 NOCT SPOCD1 TNNC2 SLC41A2 HOXC8 ADGRF3 SLC5A10 EXOC3L2 DDIT4 EDNRA ABCA6 PLA2G2A ZNF511 PPP1R1B REG4 PSTPIP2 NOX4 NEB PLCH1 CAGE1 ARG1 CENPA KRT7 SFTPD RNF152 DNAAF1 RRM2 CCL16 CLTRN SLC25A34 APOD FGA CLDN4 CSTA MTFP1 VIPR2 ADRA2A MYH1 TSC22D3 ALB ZFP36 ITGB8 CHST6 LRP8 AHSG PTGIS F13B DEFA1 ABCA8 LAMB3 DACT1 IGFLR1 E2F2 SYT8 FAM222A FOXN1 SLC39A5 CPS1 ITGB6 GALNT6 TF ITIH3 GCHFR TMEM231 PRL PLG WWOX SCNN1B GPR153 FETUB PTGDS OSGIN1 PGAM2 RGN ACSBG1 JPH1 SCARB1 RGS13 PLA2G7 PPM1J HBB SERPINA1 SLC47A1 RELN TMEM158 F2 HCRTR1 FGB TTLL10 TIPE3 DCDC2B SPP1 TRIM68 MPZL3 ADCY10 SLC29A3 RASL11B AKR1C1 SRGAP1 AGR3 ZBTB3 GSTO2 NSUN6 GPR20 NCAPH RBMS1 DDC CIART THSD7B KLC3 IMMP2L TRIM46 TST MYBPC1 H1-3 SLC1A2 MFAP5 CCDC14 MX1 CENPN MYOZ3 B4GALT1 ITIH4 CYB5R5 HPD A1CF COXFA4L2 SEMA3C SLC11A1 PEPD ISG15 KCNE3 PARPBP ANKRD2 AQP7 BEND3 CHRND PAX5 ZNF593 CDC20 ANGPTL4 OTC IZUMO4 TMEM130 CCNE2 DNAH3 MYH7 BTBD16 KLHL17 POC1A TEAD4 HHIP CKMT1A BIRC5 NABP1 KRT80 CHPF2 SFR1 SLCO5A1 PCLAF AFAP1L1 THTPA UGT1A3 H2BC9 PSAT1 SLC18A1 BCO2 ORM1 DBP KCNK7 G6PC1 CASK F3 TTR BUB1 POLDIP2 MYCBPAP OSBPL5 PPIL6 PCDHGB4 FMO2 MYBL2 PCK1 EGR1 SLC46A3 SULT2A1 CNDP1 PLPP6 CABYR PAPLN OAF NUSAP1 CYB5D2 CSF1 SLC35E2B FLRT2 AGT MUC13 GRPR CSKMT TNNT3 CEBPD GPATCH11 LIPT2 EDN1 ASCL2

Column: 12983_2020_366_MOESM8_ESM.xlsx-Winter_Active_vs_Torpor-DEGs
Caption: Additional file 8: Table S4. Details of DEGs identified in each pairwise comparison of four physiological states using DESeq2
Genes (422): AGT TMEM229B SHLD3 PTGDR2 WIPF3 TMEM86B RDH5 SLC1A1 DDHD2 ADGRG6 RSPH6A QPCT UGT2A2 SLC22A7 SLC5A9 TEC CCL25 DKK2 MCM8 CDKL5 MAT2A HPX CYP27A1 MSX2 SLC5A10 TMEM145 ABCG5 KLHL31 CCNE2 NPC1L1 CASP14 SAT1 MPZL2 CXCL10 FAT3 PAG1 GRPEL1 ABCG8 GDPD2 MYCBPAP APCDD1 YPEL2 MLIP APOD ABHD2 ALB UGT1A10 USP54 NUAK2 TNR FA2H MEST GPR179 RBM24 SMIM24 FOS HOXC6 TSKU FKBP4 ENDOU UGT1A3 AMBP IKBKE FBN3 MKI67 ADGB RASSF8 FCRL3 BHMT MLN SPESP1 ADGRD1 UNC13D CHST11 ZFP90 A2M SCNN1G ANO7 THBS4 DACT3 CYP8B1 NFKBID COCH DGKQ CDCA3 TESK2 SEC14L2 ANAPC5 FGF19 PDE7B PCDHGB7 SMIM19 AQP7 MSTO1 ELF3 CRYAB SLC22A5 CLDN8 SLCO4A1 SCNN1B PAH GBA3 CACNA1D ACKR2 SLC5A5 CDO1 SAG ANOS1 TMEM170A WDR48 PDE6A ITIH4 ID1 OSGIN1 ZCCHC3 CPNE6 CLK1 ZNF280B ADGRF3 IFNLR1 GZMB SERPINA1 CYP2C18 NABP1 HABP2 FGA RNF152 GOLT1A PAPLN SLC7A4 PNLIPRP2 CCNB1 EFNA1 HP FGB PRR33 ZNF256 DRD4 UCP3 RBM14 UGT1A1 ID3 PPP1R1B F13B HBEGF HSPB1 TIMM29 H2BC21 NPAS2 GOLM1 CFAP157 PLPP5 ADCY10 GLI2 GJB5 FCAMR PI16 METTL27 SERTAD3 GLTPD2 PHYHIPL SLC27A2 GINS3 OTUB2 CCN3 ASAH2 CCDC166 HMGB2 MAP3K21 METTL23 PLIN2 LFNG ENTPD2 PDE4C CHST6 H2BC9 PLA2G5 ERBB3 SLC34A3 MGAM2 TM4SF5 ORM2 GALR2 BEST2 POMC F3 ASPRV1 BGN MDK SP5 SLC1A2 PRL PLK2 HS3ST4 FBXW12 HBB TCF7 COL11A2 INCA1 SLC39A2 TP53INP1 SPRED3 NEIL2 ALDH1A1 CCDC63 DLL4 DCK ACOT11 AHSG SMPD3 CLEC4G MXD3 REEP6 ATG9B CEP55 LRAT HRG KRT80 ORM1 WFIKKN1 BBOX1 G6PC1 PLA2G6 LRFN4 HPD GRB7 DNAH12 HSPA8 LPAR6 ATP7B ABI3 DMRTA1 ACY3 GH1 FGG SFI1 FOXM1 TM4SF4 FABP2 EXOC3L4 MMRN1 GLT1D1 FOXD3 CPS1 EGR1 MIMS1 KIT SLC35E2B ATOH8 TP73 SLC25A34 CLDN5 ARG1 NR0B2 PTGDS EDNRA ST6GALNAC1 TMT1A RGN BIRC3 PRTFDC1 TTR SERPINC1 LRRC37A2 EDN2 RECK GIMD1 SLC22A13 ABCA8 CD22 PLA2G2A IGFBP2 SERTAD2 ATP13A4 NAALADL1 LMTK1 SLC5A12 GIP TAT SRGAP1 TESPA1 PRND ANXA13 NR1D1 SCML4 ATOH1 ITIH2 APBB3 TMEM158 TSC22D3 GRIN1 MALRD1 FBXL7 SNAI1 CCL21 LAMB4 EFNA3 LY75 TEKT3 MGAT3 CIART SUN1 SLC23A1 SHF TMEM101 RND1 MRPL18 SIK1 ZC3H12A PHOSPHO1 ZNF774 CYP2W1 TNFRSF14 SLC2A7 TGFB1 SLC35G1 PCDHGB5 AQP10 MGAT4A DUSP2 ABCC2 SOWAHD EFHB CTRB1 CPO ANGPTL3 CEP128 SPOCD1 PLG F2 SGSM3 WFIKKN2 CTRC FETUB GSDME IFIH1 ITIH5 UBFD1 KIAA0930 KIF24 TMEM184A ERFE GARIN1B TCN2 HMCN2 DNAH10 HLA-DMA DEFA1 AQP3 CASP2 APOA1 CYP2J2 FAM222A DRC4 ASIC3 GAREM1 HNRNPH3 BANK1 PRDM16 CHKA PMAIP1 ADAMTSL5 TESC HAL GADD45G DND1 SYTL3 MYRFL C1QTNF3 UBAP1L TNFRSF12A MROH2A CHIT1 MNX1 RNF128 CYP2E1 TNFRSF8 HIP1 HSPE1 RHOBTB1 SLCO2A1 ACSBG1 DGAT2 TF ADGRG4 RNF186 PCDH18 GALM CBX4 KRTAP29-1 FRZB PIM3 NOS3 CHRND RPH3AL CCNG2 UGT2A3 MYOM1 PSMB1 PM20D1 XPNPEP2 E2F2 SLC5A4 IL4I1 MEP1A EHF EIF4EBP3 LY6D CTH FSTL4 MUC1 TMEM37 ZC3H10 NBAS SHB HSPH1 GGT1 KNG1 BST1 QPRT SEMA4C ITIH3

Column: 12983_2020_366_MOESM8_ESM.xlsx-Winter_Active_vs_Arousal-DEGs
Caption: Additional file 8: Table S4. Details of DEGs identified in each pairwise comparison of four physiological states using DESeq2
Genes (227): IFI44L HOXA7 UCP3 FOSB RGN IL32 IFI44 DNAH3 SLC30A2 TIPE3 CCDC166 VAV2 HMGB2 UGT2A2 UBE2QL1 ZNF385C RXFP4 ABCC2 GDF9 LYVE1 RPH3AL HOXC6 EFNA1 KIF26B SLC22A13 SEC23IP MGAT3 LSM4 ST6GALNAC1 TRMT6 HOGA1 ZSWIM1 LARGE2 THEM6 JMJD8 TP73 ITPRIPL1 GAL MESP2 HTR1D LSS RORC MYBBP1A CYGB P2RY2 OAS2 TLCD4 ADRA2A SLC34A3 CXCL16 NPAS2 INSR CA7 TESPA1 CTH CTLA4 MLIP GPR179 FCAMR ITIH5 DAPK2 SEC14L2 LRIG2 MED23 SPATS2L ST3GAL1 SMPDL3A GDPD1 EIF4EBP1 ENOPH1 TMEM86B SLC2A9 SLC5A12 EPHX2 MLN RELB SULT1B1 ANO7 HYKK GUCA2A MICALL2 GSDMB PTPRU LY75 GCHFR CS HSPH1 SLC18B1 FMO5 SLC16A5 ANXA10 OTOP3 KCNN4 LPCAT2 AOC1 HSPA8 GC GPRIN3 ATP7B MRPS35 DMRTA1 DRD5 EHF FAM180A DNAJB2 LY6G6C PRND SGPL1 DCDC2 WRAP73 BTC FFAR4 IQANK1 NUDT16 LAMB4 UGT2A3 B4GALT1 GOT1 SETD6 GDPD2 TBC1D4 GSDME CPNE6 SLC22A7 ASTE1 SNX3 SLC25A4 NR4A1 MSX2 GPR146 UGT2A1 CPO PLOD1 ADGRD1 TNFRSF8 LUM MALRD1 GSTA2 FAM89B ACSF2 MAN1A1 NPHP3 FAM151A FRMD1 CD36 HSPB7 HEATR5A TM4SF4 CDO1 IFI30 SATB2 TFCP2L1 PIK3R5 PTPN21 MYH1 SPOCD1 DNAJC17 TSPAN1 VAT1 SLC5A5 WFIKKN2 REG4 RGCC TKT WEE2 SPSB4 C10orf143 NFKBIZ ATP8B1 SUN1 LRAT CAMKK1 CEP162 FAXDC2 GLT1D1 CYP2U1 OSBPL3 L3MBTL4 POMGNT1 IL13RA2 POSTN ARHGAP10 SHB GRPEL1 TMCC1 CHIT1 SLC5A9 ALOXE3 AMN CEACAM18 MTMR11 UNC13D TMTC4 APBB3 PDX1 CTSL CBX4 GGH CHST6 ADGB GRAMD1B PM20D1 OAS1 RNF186 NAALADL1 PIEZO2 DACT1 SPINK4 GINS3 LMTK1 IL33 SPP1 MPDU1 PNLIPRP2 SLC46A3 ANXA1 SERPINA1 SGSM3 HOXB9 KIAA0319L CD22 SPNS2 C4A CFHR3 ISG15 MPIG6B IFI6
